Paper: PMC8474249
Gene lists read by software from the paper's tables and supplementary files (Rummagene). Names were converted to human gene symbols, whatever the organism studied; row order is not kept.

Column: main.nxml--Variants
Genes (7): ARID1A, EGFR, MYC, PIK3CB, RICTOR, TERT, TP53
